Paper: PMC7054703
Source: Rummagene, which extracts columns of genes from supplementary tables. Genes are given as human symbols even where the study used another organism, and not in the table's order.

Column: br-12-04-0178.nxml--Gene
Caption: ATP4A and ATP4B in GC tissues were significantly lower compared with the control group (**Table VIII**)  Additional information for the six key genes shown in Figure 5FN1COL1A1INHBACST1ATP4AATP4B
Genes (6): FN1, ATP4B, ATP4A, INHBA, CST1, COL1A1

Column: br-12-04-0178.nxml--Name
Caption: ATP4A and ATP4B in GC tissues were significantly lower compared with the control group (**Table VIII**)  Additional information for the six key genes shown in Figure 5FN1COL1A1INHBACST1ATP4AATP4B
Genes (9): LIPF, CHIA, AQP4, GKN1, ATP4B, GKN2, KCNE2, MUCL3, ATP4A
